Paper: PMC10121712 (part 8 of 38)
Source: Rummagene, which extracts columns of genes from supplementary tables. Genes are given as human symbols even where the study used another organism, and not in the table's order.

Column: 41467_2023_37437_MOESM11_ESM.xlsx-Microglia_0_3-Unnamed_0
Caption: compared to all other cell states in the same cell type (Supplementary Datasets 7, **8**)  Supplementary Dataset 8
Genes (530): A2M ABL2 ABR ACER3 ACOT9 ACSL1 ACVR1B ADD3 ADGRE1 ADGRE2 ADRB2 AGFG1 ANKAR ANKH ANKRD22 ANKRD23 ANKRD44 ANKS1A APP ARFGAP3 ARHGAP21 ARHGAP22 ARHGAP26 ARHGAP31 ASXL1 ATF5 ATF6 ATF7IP2 ATG3 ATG4A ATG4C ATM ATP11A ATP13A3 ATP2C1 ATP6V0E1 AXL B4GALT1 B4GALT5 BABAM2 BACH1 BASP1 BATF BAZ1A BCL2A1 BCL6 BET1 BET1L BID BIN1 BLNK BLTP1 BNIP2 BPTF BRD10 BTBD19 BTG2 BTG3 C20orf96 C3 C5AR1 CACNA1A CALHM6 CARM1 CASP4 CCDC186 CCDC9 CCL2 CCL3 CCM2 CCNL1 CCR1 CD274 CD40 CD55 CD58 CD83 CDK13 CDKN1A CEBPB CELF2 CEMIP2 CEP85 CH25H CHD1 CHI3L1 CHPT1 CHST11 CHSY1 CLIC4 CMTM6 CNEP1R1 CNNM2 COPA CPEB4 CPED1 CREM CSF2RB CTBP2 CTSA CTSB CTSC CUL1 CYTH4 DAAM1 DACT1 DDX21 DDX5 DENND2D DENND3 DENND5A DIP2C DOCK8 DOK3 DOT1L DPP10 DRC2 DST DTNBP1 DUSP5 E2F3 EBI3 EEIG2 EHBP1 ELAVL2 ELMO1 ELOC ELOVL5 EML4 EPB41L3 ERC2 ETS2 ETV6 EXOC6B EXT1 EZH2 FAM110B FAM114A1 FAM117B FAM149A FAM177B FAM241A FBXL20 FBXL5 FBXO32 FBXW11 FCAR FCGR1A FHOD1 FKBP5 FLI1 FLVCR2 FMNL3 FNBP4 FNIP2 FOSL2 FOXO3 FPR1 FRMD4A FTL FUT9 FZD2 GAB2 GAREM1 GBP1 GCA GCH1 GK GLUL GNA13 GNB4 GNG2 GNPTAB GOLGA4 GOLPH3 GPR183 GRAMD1A GRB2 GRID2 GSN GTPBP2 GUCY1B1 H3-3A HAMP HAPLN3 HAT1 HCK HDAC9 HEATR3 HECA HERC4 HIF1A HIPK2 HIPK3 HIVEP1 HIVEP2 HIVEP3 HLA-DRB1 HLX HNRNPC HP1BP3 HRH2 HS6ST1 ICAM1 ID2 IDH3G IER2 IER3 IFNAR1 IFNGR1 IFTAP IKBKE IKZF1 IL1A IL1B IL1RAP IL4I1 IL4R INAFM2 ING4 IPCEF1 IRAK2 IRF1 IRF7 ITGA9 ITGAV ITPKB ITPR1 JAK3 JDP2 KAT6A KCND2 KDM5A KDM6B KHDRBS3 KIF26B KIFC3 KLF6 KLHL2 KSR1 KYAT3 LAP3 LARGE1 LARP4B LCP2 LGALS8 LILRB1 LIMK2 LITAF LMNB1 LONRF1 LPCAT2 LPIN2 LRRFIP2 LTA4H LTBR LYN MAFF MANBA MAP2K6 MAP3K8 MAP4K5 MARCHF1 MARCHF2 MB21D2 MBNL1 MCL1 MCOLN1 MEF2A MEF2C MFF MGAT5 MIDN MIS18BP1 MKNK1 MLKL MLLT1 MMUT MSH4 MX1 MXD4 MXRA7 MYCBP2 NABP1 NAIP NAMPT NASP NCK2 NCOA3 NECTIN2 NEK6 NEURL2 NFE2L2 NFIB NFKB1 NFKB2 NFKBIA NFKBID NFKBIZ NHSL1 NIBAN1 NIPBL NLRC4 NLRC5 NMI NOCT NOL10 NR3C2 NUMB NUP153 OGFRL1 OLR1 OSBPL3 OTULINL P2RY12 P3H2 PAG1 PANK1 PAPOLG PATL2 PCNX1 PDE4B PDGFA PDGFC PDPN PFKFB3 PFKFB4 PGK1 PGM5 PHB2 PHC2 PHF20 PIK3AP1 PIM1 PIM3 PITPNM2 PLCL1 PLEK PLEKHA7 PLEKHG2 PLK3 PLSCR1 PLXDC2 PNISR PPA1 PPARD PPIF PPM1A PPP1CB PPP3CA PPP6R3 PRCP PRELID1 PRKCA PROS1 PSTPIP2 PTGR1 PTPN1 PTPN2 PTPRC PTPRE R3HDM4 RAB11FIP2 RAB31 RAB3C RAB5A RABEP2 RALGPS2 RANBP9 RAPGEF2 RASA1 RASA2 RASAL2 RASSF3 RASSF4 RASSF5 RBKS RBMS1 REL RELB RFTN1 RGL1 RGS12 RGS16 RIMS1 RNF122 RNF125 RNF130 RNF144B RNF145 RNF149 RNF213 RNF217 ROCK1 RPL22L1 RRBP1 RSBN1L RUNX1 RUNX2 S100A8 SAMSN1 SAT1 SBNO2 SCAMP1 SCML1 SDCBP SDSL SEC16A SEH1L SERPINB1 SERPINB9 SERPINF1 SESN2 SESN3 SETBP1 SFMBT2 SH3BP5 SH3GL1 SH3PXD2B SH3RF3 SIGLEC9 SIPA1L1 SIPA1L2 SLC11A2 SLC1A3 SLC20A1 SLC25A19 SLC2A3 SLC2A5 SLC35G2 SLC44A1 SLC7A5 SMAD6 SNX9 SOCS1 SOCS3 SORL1 SOS1 SPATA6 SPATS2L SPECC1 SPP1 SPPL2A SPPL3 SPRED1 SQOR SREBF1 SRGAP1 SRGN SRSF2 SSBP4 ST3GAL1 ST3GAL6 STARD8 STAT5A STING1 STK3 STOM STX11 SUSD1 SYNE1 TAMALIN TBC1D4 TBC1D7 TBC1D8 TENT4B TESC TFDP2 TFRC TGFBR1 THBD TICAM1 TIFA TLR2 TLR5 TM9SF4 TMEM156 TMEM163 TMEM176B TMEM65 TMEM70 TMOD2 TNFAIP3 TNFRSF10D TNFRSF1B TNRC6B TOR3A TPM3 TRAF3 TRANK1 TRIM23 TTC7A TTC8 TUT4 TYMP U2AF1 UBAP1 UGCG UNC5C USB1 USP32 UST VAPA VASP VMP1 VPS8 WARS1 WDFY3 XBP1 XPO1 XPR1 XRN2 YAF2 YBX3 YPEL2 ZBTB16 ZEB2 ZER1 ZFAND3 ZFHX3 ZFP36 ZFP36L2 ZMIZ1 ZMYND8 ZNF148 ZNF200 ZNF25 ZNF496 ZNF804A ZNRF1

Column: 41467_2023_37437_MOESM11_ESM.xlsx-Microglia_0_7-Unnamed_0
Caption: compared to all other cell states in the same cell type (Supplementary Datasets 7, **8**)  Supplementary Dataset 8
Genes (2292): A2M AATF ABCA1 ABCA5 ABCA7 ABCB10 ABCC4 ABHD17C ABHD3 ABHD5 ABLIM2 ACACA ACACB ACAD9 ACAT2 ACBD6 ACER2 ACOT7 ACSL1 ACSS1 ACTL6A ACTN1 ACTN4 ACYP1 ADAM10 ADAM15 ADAM28 ADAP2 ADCY3 ADCY6 ADCY9 ADD3 ADGRA3 ADGRE2 ADGRG1 ADGRG5 ADK ADNP AEBP2 AEN AFF1 AFG2A AGAP1 AGFG2 AGPAT5 AGPS AHI1 AK2 AKIRIN2 AKR1E2 AKR7A2 ALDH1A1 ALDH7A1 ALG5 ALKBH1 ALKBH6 ALMS1 ALOX5AP ALPK1 ALYREF AMD1 AMOTL1 ANAPC10 ANAPC7 ANKFY1 ANKLE2 ANKRD26 ANKRD28 ANKRD36 ANKRD36B ANKRD36C ANKRD44 ANKRD54 ANKRD9 ANKS1A ANKUB1 ANLN ANO10 ANO6 ANP32A ANP32B ANP32E ANXA1 AOAH AP1B1 AP1M1 AP2A1 AP3B1 AP3M2 AP5M1 APBB1IP API5 APOE APOLD1 APPL2 ARHGAP10 ARHGAP11A ARHGAP12 ARHGAP15 ARHGAP20 ARHGAP24 ARHGAP33 ARHGAP6 ARHGDIA ARHGEF11 ARHGEF19 ARHGEF9 ARL13B ARL6IP5 ARL6IP6 ARPP19 ARRB2 ARRDC5 ARSB ARV1 ASAH1 ASAP1 ASCC3 ASF1B ASH2L ASPH ASPHD2 ASPM ASPN ASRGL1 ASTN2 ASXL1 ATAD2 ATAD3A ATAD5 ATG10 ATL2 ATL3 ATM ATN1 ATOH8 ATP10D ATP13A3 ATP1B3 ATP23 ATP2A2 ATP2A3 ATP2C1 ATP6V0A1 ATP8B3 ATP8B4 ATPSCKMT ATR ATRIP ATXN1 ATXN3 AUNIP AURKA AXL B3GLCT B4GALT5 BACE1 BACE2 BARD1 BAZ1B BAZ2B BBS7 BCAP29 BCL2 BCL2L12 BCL6 BCL7A BCL7B BDH1 BDP1 BHLHE41 BICD1 BICRAL BIK BIN2 BIRC5 BLM BMAL2 BMP2K BMP7 BMPR1A BNIP3L BOK BORA BRCA1 BRCA2 BRD3 BRD8 BRF1 BRI3 BRI3BP BRICD5 BRIP1 BRME1 BTG3 BUB1 BUB1B BUB3 BUD13 C18orf54 C19orf25 C19orf47 C1QC C1orf159 C1orf21 C1orf35 C21orf58 C2CD3 C2orf69 C2orf92 C3 C3orf70 C4orf46 C5 C5orf34 C6orf136 C6orf89 C9orf40 CA13 CABIN1 CACNA2D3 CACNB3 CACUL1 CAD CAMK1 CAMKK2 CAND1 CAND2 CANT1 CAPZB CARHSP1 CASK CASP2 CASP8AP2 CBFB CBR3 CBR4 CBX4 CBX5 CC2D1A CCDC117 CCDC134 CCDC137 CCDC138 CCDC14 CCDC146 CCDC15 CCDC150 CCDC167 CCDC171 CCDC18 CCDC34 CCDC7 CCDC73 CCDC77 CCDC82 CCDC88A CCDC93 CCHCR1 CCL2 CCNA2 CCNB1 CCNB2 CCND3 CCNE1 CCNE2 CCNF CCNH CCNT1 CCP110 CCSAP CD14 CD180 CD244 CD37 CD74 CD81 CD84 CD86 CDAN1 CDC25C CDC27 CDC45 CDC5L CDC6 CDC7 CDCA2 CDCA3 CDCA4 CDCA5 CDCA8 CDH23 CDIN1 CDIP1 CDK1 CDK14 CDK16 CDK19 CDK2 CDK2AP2 CDK5RAP2 CDK6 CDKAL1 CDKL1 CDKN2A CDKN2C CDKN2D CDKN3 CDV3 CEACAM1 CEBPD CEBPZ CELF2 CEMIP2 CENPA CENPB CENPC CENPE CENPF CENPH CENPI CENPK CENPL CENPN CENPO CENPP CENPQ CENPU CENPX CEP112 CEP128 CEP131 CEP152 CEP162 CEP164 CEP192 CEP250 CEP295 CEP41 CEP43 CEP44 CEP55 CEP57 CEP57L1 CEP70 CEP72 CEP76 CEP78 CEP83 CEP85 CEP89 CEP97 CERS6 CFAP20DC CFAP44 CFAP91 CFDP1 CFLAR CGAS CHAF1A CHAF1B CHAMP1 CHCHD3 CHCHD6 CHCT1 CHD1L CHD2 CHD8 CHD9 CHEK1 CHEK2 CHRAC1 CHRFAM7A CHSY3 CHTF18 CHTOP CHUK CIP2A CIT CKAP2 CKAP2L CKAP5 CKS1B CKS2 CLASRP CLBA1 CLEC12A CLINT1 CLOCK CLSPN CLYBL CMC2 CMKLR1 CMPK1 CMSS1 CMTM4 CMTR1 CNOT1 CNOT10 CNOT9 CNTLN CNTRL CNTROB COA1 COG4 COLEC12 COLGALT1 COMMD4 COMT COPG2 COQ2 COQ3 COQ5 CPAP CPEB3 CPED1 CPLANE1 CPM CPNE8 CPQ CPSF3 CPVL CR1L CRAT CREBL2 CREBRF CREBZF CRELD2 CSE1L CSF1R CSF2RA CSF3R CSGALNACT1 CSMD3 CSPP1 CTCF CTDSPL CTDSPL2 CTNNAL1 CTPS1 CTPS2 CTSB CTSS CTTNBP2NL CUX1 CX3CR1 CXCR4 CXXC1 CYB5B CYBRD1 CYFIP1 CYRIB CYTH4 D2HGDH DAG1 DARS2 DAZAP1 DBF4 DBF4B DCAF1 DCAF12 DCAF15 DCAF16 DCAKD DCBLD1 DCBLD2 DCK DCLK2 DCPS DCUN1D1 DCUN1D2 DCUN1D4 DDB2 DDIAS DDO DDX11 DDX20 DDX23 DDX25 DDX39A DDX46 DDX5 DDX54 DDX55 DDX60 DEK DENND1A DENND1B DENND3 DENND6A DEPDC1B DERA DERL2 DERL3 DESI2 DGCR8 DGKD DGKH DHDDS DHFR DHRS13 DHRS4L2 DHRS7B DHX15 DHX35 DHX57 DHX58 DHX8 DHX9 DIAPH1 DIAPH3 DIDO1 DISC1 DKC1 DKK2 DLEU7 DLG1 DLG2 DLG5 DMAC2 DMAC2L DMC1 DMXL2 DNA2 DNAAF11 DNAAF4 DNAJB1 DNAJC1 DNAJC17 DNAJC9 DNMBP DNMT1 DNMT3B DOCK10 DOCK3 DOCK4 DONSON DOT1L DPH6 DPY19L1 DPY19L4 DPYD DPYSL2 DRAM1 DRC8 DSCAM DSCC1 DSN1 DST DTL DTNA DTYMK DUS1L DUT DYM DYNC2I2 DYNLL1 DZIP1L E2F1 E2F3 E2F7 EAF2 ECI1 ECM2 ECT2 EDNRB EDRF1 EEA1 EED EEF1D EEPD1 EFCAB11 EFL1 EFNB2 EHBP1 EIF2AK1 EIF2AK2 EIF2AK3 EIF2B3 EIF2S3 EIF3A EIF4G1 EIF4G3 EIF5B EIPR1 ELAVL3 ELF2 ELL2 ELMOD2 ELOVL5 ELOVL6 EMC3 EMC8 EML5 EML6 EMSY ENG ENKD1 ENOPH1 ENOSF1 ENPP4 ENTPD5 EOGT EP300 EP400 EPB41L3 ERBIN ERCC6L ERGIC2 ERI1 ERI2 ERLIN1 ERP29 ESCO2 ESPL1 ESRRB ESYT2 ETAA1 ETS2 ETV1 EVA1C EVI5 EXO1 EXO5 EXOC6 EXOG EXOSC2 EXOSC7 EXOSC8 EXOSC9 EXPH5 EXTL2 EYA2 EYS EZH2 EZR F13A1 F8 FADS1 FADS2 FAF1 FAHD2A FAM110A FAM111A FAM111B FAM117B FAM120C FAM133B FAM13A FAM149A FAM161A FAM177B FAM184A FAM193A FAM222A FAM24B FAM76B FANCA FANCB FANCC FANCD2 FANCD2OS FANCE FANCG FANCI FANCL FANCM FARP1 FARS2 FARSB FBF1 FBN1 FBXL5 FBXO22 FBXO34 FBXO4 FBXO5 FBXW2 FCGR3A FCGRT FDPS FER FEZ2 FGD1 FGD2 FGD4 FGFR3 FHIP1B FHIT FHL1 FIGNL1 FILIP1L FIRRM FKBP5 FLNB FMN1 FMNL3 FOSL2 FOXM1 FOXRED1 FOXRED2 FRMD4A FRMD5 FRMD8 FRS2 FRYL FSD1L FTH1 FTO FUS FUT8 FYB1 FZR1 G2E3 G3BP1 GADD45G GALNT11 GALNT12 GAMT GAREM1 GARNL3 GART GAS2L3 GASK1A GATAD2A GATB GBE1 GBF1 GCH1 GCNT2 GDI2 GEMIN2 GEN1 GGA2 GGH GINS1 GINS3 GINS4 GK5 GKAP1 GLE1 GLMN GLO1 GLOD4 GLRX GLS GMEB1 GMEB2 GMNN GMPR GMPS GNAQ GNAS GNB1L GNG7 GOLGA8N GOLIM4 GORAB GORASP2 GPATCH2L GPCPD1 GPD1L GPD2 GPHN GPN1 GPR137C GPR155 GPR176 GPSM2 GRID2 GRK6 GSAP GSDMD GSK3A GSN GSS GSTCD GTF2H1 GTF2H3 GTF2IRD1 GTF3C1 GTF3C5 GTPBP1 GTPBP3 GTSE1 GUSB GXYLT1 H1-3 H1-4 H2AC6 H2AX H2AZ1 H2AZ2 H2BC18 H2BC5 H2BC9 H4C3 HAAO HACD2 HACD3 HACE1 HADH HADHA HAMP HAT1 HAUS1 HAUS2 HAUS5 HAUS6 HAUS8 HCFC1R1 HCLS1 HDAC1 HDAC2 HDAC6 HDGFL2 HDGFL3 HDIP1 HDLBP HEATR5B HEG1 HELLS HELZ2 HENMT1 HERC2 HERC5 HERPUD1 HIP1 HIRIP3 HLA-A HLA-DMB HLA-DPA1 HLA-DPB1 HLA-DQB1 HLA-DRA HLA-DRB1 HLA-E HLCS HLTF HLX HMGA1 HMGB2 HMGN2 HMGXB4 HMMR HNRNPA0 HNRNPA1L2 HNRNPAB HNRNPD HNRNPF HNRNPH1 HNRNPL HNRNPLL HNRNPR HNRNPU HNRNPUL1 HP1BP3 HPF1 HPRT1 HRAS HS2ST1 HS3ST4 HSD17B11 HSDL2 HSP90AA1 HSPD1 HSPH1 HTRA1 HTT HYLS1 IARS1 ICMT IDH1 IDH2 IDS IER5 IFI27L1 IFT122 IFT25 IFT74 IHO1 IL10RA IL13RA1 IL17RC IL18 IL6ST ILF3 IMMP1L IMMT INCENP ING2 INIP INO80E INPP5D INSIG1 INSR INTS2 INTS7 IPO5 IPO7 IPO9 IQGAP1 IQGAP3 IRAG2 IRAK1BP1 ISOC1 ITFG1 ITGA6 ITGAX ITGB2 ITGB3BP ITM2B ITPKA ITPR2 ITPR3 IVD JADE1 JAM2 JMJD1C JPH3 JPT1 JPT2 KANK2 KANSL3 KAT14 KATNAL1 KATNB1 KATNBL1 KBTBD2 KCNAB2 KCNC4 KCNIP1 KCNMA1 KCNN4 KCTD16 KDM4B KDM7A KEAP1 KHDC1 KHDC4 KHDRBS1 KHDRBS3 KIAA0586 KIAA0753 KIAA0825 KIAA1328 KIAA1958 KIF11 KIF13B KIF14 KIF15 KIF18A KIF18B KIF20B KIF22 KIF23 KIF24 KIF2A KIF2C KIF4A KIFC1 KITLG KLF12 KLHDC4 KLHL15 KLHL22 KLHL23 KLHL24 KLHL42 KMO KMT2E KMT5A KMT5B KMT5C KNL1 KNSTRN KNTC1 KPNA2 KPNB1 KRCC1 KYAT1 L2HGDH L3MBTL2 LANCL1 LARGE1 LARP1B LARP7 LCAT LCLAT1 LCMT1 LCMT2 LCORL LDHA LDLR LDLRAD3 LEMD2 LEO1 LETM1 LETMD1 LHX2 LIG1 LILRB4 LIMD1 LIMK2 LIN52 LIN54 LIN9 LIPA LIPC LMBR1L LMBRD1 LMF2 LMNB1 LMNB2 LMO7 LMTK2 LMTK3 LNPEP LNPK LPAR6 LPCAT2 LPCAT3 LPL LRCH1 LRMDA LRP1 LRP11 LRP8 LRR1 LRRC1 LRRC14 LRRC20 LRRC41 LRRC45 LRRC57 LRRC63 LRRC8B LRRCC1 LRRIQ3 LSM2 LSM4 LUC7L2 LY86 LYN MACF1 MACROD1 MACROH2A1 MACROH2A2 MAD2L2 MAF MAGI1 MAGI3 MAGT1 MAMDC2 MAMDC4 MAML2 MAML3 MAN2A2 MANBA MANEA MAP2 MAP2K1 MAP3K20 MAP3K21 MAP3K4 MAP3K6 MAP3K9 MAP4 MAP4K4 MAPK1IP1L MAPK7 MAPK8 MAPK9 MAPKAPK5 MAPRE1 MARCHF1 MARCHF8 MAST2 MAST4 MASTL MAT2A MAX MAZ MBD2 MBD3 MBNL2 MBOAT1 MBOAT2 MBP MCC MCF2L MCFD2 MCM10 MCM2 MCM3 MCM4 MCM5 MCM6 MCM7 MCM8 MCM9 MCMBP MCPH1 MCTP1 MCU MCUB MDC1 MDN1 ME3 MED1 MED13L MED15 MED25 MED4 MEF2A MEF2C MEI1 MELK MERTK METTL14 METTL15 METTL2B METTL4 MFGE8 MFHAS1 MFSD6 MGAT1 MGAT4A MGAT5 MGME1 MGMT MICA MICAL3 MICB MICU1 MID1 MIMS1 MIPEP MIS18A MIS18BP1 MKI67 MKLN1 MKS1 MLEC MLH1 MLH3 MLST8 MLXIPL MMP24OS MMS22L MND1 MNS1 MOB1B MOCOS MORC4 MORF4L2 MOV10 MPDU1 MPHOSPH9 MPRIP MRC2 MRE11 MROH1 MRPL13 MRPS11 MRPS16 MRPS25 MRPS27 MRTFB MRTO4 MS4A4E MS4A6A MSH2 MSH3 MSH6 MSL3 MSN MSR1 MSRA MT-ATP6 MT-CO1 MT-CO2 MT-CO3 MT-CYB MT-ND4 MTA1 MTA2 MTBP MTCL1 MTCL2 MTHFD1 MTMR10 MTOR MTRFR MTUS1 MUTYH MVK MXD3 MXD4 MYBL1 MYBL2 MYBPH MYEF2 MYL6B MYO19 MZT2A MZT2B N4BP2L2 NAA38 NAA50 NAB1 NABP1 NACA NADK2 NAIP NAMPT NAP1L1 NAP1L4 NASP NAV2 NAV3 NBEA NBPF20 NCAM2 NCAPD2 NCAPD3 NCAPG NCAPG2 NCAPH NCAPH2 NCK2 NCKAP5 NCKAP5L NCKIPSD NCOA3 NCOA6 NCS1 NDC1 NDC80 NDE1 NDOR1 NDUFAF6 NDUFB1 NDUFB6 NEB NECTIN1 NEDD1 NEDD4 NEDD4L NEDD9 NEIL3 NEK4 NELFB NEMP1 NEMP2 NENF NET1 NETO2 NEURL1B NEXMIF NF2 NFAT5 NFATC2IP NFIA NFIC NFKBID NFYB NHSL3 NIBAN1 NIN NIPA1 NIPA2 NLRP1 NME3 NME4 NMT1 NNT NOCT NOD1 NOL11 NOM1 NONO NOP56 NPAS3 NPAT NPHP4 NPIPA8 NPIPB11 NPL NPTXR NR2C1 NR2C2AP NRM NRP1 NSD2 NSD3 NSF NSFL1C NSL1 NSMCE2 NT5C3A NT5DC1 NT5DC2 NT5M NTAQ1 NUCB2 NUCKS1 NUDT19 NUDT21 NUDT22 NUDT6 NUF2 NUMA1 NUMB NUP107 NUP133 NUP153 NUP155 NUP160 NUP188 NUP205 NUP210 NUP214 NUP37 NUP43 NUP50 NUP54 NUP58 NUP62CL NUP85 NUP88 NUP98 NUSAP1 NVL NXT1 OAS3 OBI1 ODF2 OGDH OGFRL1 OGG1 OGN OIP5 OLA1 OLR1 OMD OPN3 ORC1 ORC3 ORC6 OSBPL5 OSBPL6 OSER1 OSTM1 OTUD3 OTUD7A OXCT1 OXR1 P2RX7 P2RY12 P2RY13 P2RY8 P3H2 PA2G4 PAAF1 PABIR2 PABIR3 PABPC1L PADI2 PAFAH1B1 PAFAH1B3 PAG1 PAICS PAK1 PAK4 PALD1 PANK1 PAQR4 PARD3 PARD3B PARN PARP1 PARP14 PARP2 PARPBP PASK PAXBP1 PAXIP1 PAXX PBLD PBX3 PBX4 PCBP2 PCBP3 PCGF5 PCGF6 PCID2 PCNA PCNT PDE4DIP PDE7A PDE8A PDGFB PDIA5 PDLIM7 PDS5A PDS5B PDSS1 PDXDC1 PEAK1 PELI1 PER2 PEX16 PFKFB3 PFKFB4 PGAM1 PGAP1 PGBD5 PGCKA1 PGP PHACTR2 PHACTR4 PHB2 PHF10 PHF19 PHF2 PHF7 PHIP PHLPP1 PHTF1 PHTF2 PHYKPL PI4KA PIAS2 PIAS3 PICALM PID1 PIDD1 PIEZO1 PIEZO2 PIF1 PIGB PIGU PIGZ PIK3CA PIK3CB PIK3R5 PILRA PILRB PIM1 PIM3 PIP4K2A PIP5K1A PITHD1 PITPNM3 PKD1 PKD2 PKIA PKM PKN3 PKP4 PLAGL1 PLCG1 PLCXD1 PLEKHH3 PLK1 PLK4 PLPP1 PLXDC2 PLXNC1 PMM1 PNISR PNRC2 POC1A POFUT1 POGLUT3 POGZ POLA1 POLA2 POLD1 POLD3 POLDIP2 POLDIP3 POLE POLE2 POLH POLQ POLR2A POLR2D POLR2H POT1 POU2F1 POU6F1 PPIA PPIG PPIH PPIL4 PPIP5K1 PPM1D PPM1G PPME1 PPP1CC PPP1R12B PPP1R8 PPP2R1B PPP2R3B PPP4C PPP4R1 PPP5C PPRC1 PRDX3 PRELID2 PRELID3A PREX1 PRIM1 PRIM2 PRIMPOL PRKAA1 PRKAG2 PRKAR2B PRKCA PRKCB PRKCE PRKDC PRKN PRMT7 PROCA1 PROSER3 PRPF4 PRPS2 PRPSAP1 PRR11 PRR12 PRRC2A PRRG4 PRTFDC1 PSAP PSD3 PSIP1 PSMA4 PSMB5 PSMB9 PSMC3 PSMC3IP PSMD1 PSMD14 PSPC1 PSPH PSRC1 PSTPIP2 PTBP1 PTBP2 PTCHD4 PTDSS1 PTGES3 PTGFRN PTGR1 PTMA PTMS PTPA PTPDC1 PTPN22 PTPN7 PTPN9 PTPRC PTPRM PUF60 PYGL PYGO2 QRICH1 QSOX2 QTGAL QTMAN QTRT1 R3HDM1 RAB11FIP3 RAB11FIP5 RAB1A RAB23 RAB27A RAB33B RAB3IP RABEP2 RABGGTA RABL6 RAC2 RAC3 RACGAP1 RAD18 RAD21 RAD23A RAD51AP1 RAD51B RAD51C RAD54B RAD54L RAD9A RAF1 RALGAPA2 RALGPS1 RALY RANBP1 RANBP17 RANGAP1 RAPGEF1 RASA1 RASA2 RASGEF1C RASSF1 RASSF7 RASSF8 RAVER1 RB1 RBBP4 RBBP7 RBBP8 RBFOX1 RBFOX2 RBL1 RBM10 RBM14-RBM4 RBM15 RBM17 RBM42 RBSN RCAN1 RCC1 RCCD1 RCOR1 RCSD1 RDX REC8 RECQL RECQL4 REEP3 REL RERE REV1 REXO1 REXO5 RFC1 RFC2 RFC3 RFC4 RFC5 RFWD3 RFX1 RFX2 RFXAP RHBDF2 RHEB RHEBL1 RHOT2 RIC1 RIF1 RIMKLB RIN2 RIN3 RMDN3 RMI1 RNASE2 RNASEH2B RNF121 RNF13 RNF138 RNF149 RNF150 RNF157 RNF168 RNF26 RNF4 RNF8 RNFT2 RNGTT RNPEP ROCK2 RP2 RPA1 RPA2 RPGRIP1L RPL13 RPL14 RPRD1B RPS6KA2 RPS6KA5 RRM1 RRP1B RSRC1 RSRP1 RTF1 RTKN2 RTL6 RTN3 RTTN RUFY1 RUMY1 RUNX2 RUNX3 RUSC1 RUSC2 RUVBL2 RYR1 S100PBP SAAL1 SAC3D1 SACS SAE1 SAMD1 SAMD4A SAMTOR SANBR SASS6 SAT1 SAT2 SBNO1 SCAF1 SCAI SCAMP1 SCAPER SCCPDH SCD5 SCG5 SCIN SCLT1 SCMH1 SCML1 SCML2 SCRIB SDCCAG8 SDE2 SDK1 SEC11A SEC14L1 SEC22A SEL1L SELENOI SEMA4B SENP1 SENP5 SEPTIN10 SEPTIN11 SEPTIN8 SEPTIN9 SERINC1 SERPINB9 SESTD1 SETD1A SETD5 SF3A2 SF3B3 SFI1 SFMBT1 SFXN1 SGO1 SGO2 SH2B3 SH3BGR SH3BGRL SH3GL1 SH3RF3 SHCBP1 SHLD2 SHMT1 SHOC1 SHQ1 SHROOM1 SHTN1 SIGLEC10 SIGMAR1 SIK2 SIMC1 SIN3A SIN3B SIPA1L2 SIVA1 SKA2 SKA3 SKAP2 SKP2 SLBP SLC11A1 SLC12A8 SLC1A3 SLC1A4 SLC20A1 SLC22A23 SLC25A17 SLC25A24 SLC25A28 SLC25A35 SLC25A40 SLC26A2 SLC26A6 SLC2A10 SLC2A13 SLC2A4RG SLC2A9 SLC35B2 SLC35D1 SLC37A4 SLC38A12 SLC39A10 SLC3A2 SLC4A2 SLC66A2 SLC71A2 SLC7A1 SLC8A1 SLC9A9 SLC9D1 SLCO2B1 SLF1 SLF2 SLFN11 SLFN13 SLFNL1 SLX4 SLX4IP SMAD6 SMAP2 SMARCA2 SMARCA4 SMARCAD1 SMARCC1 SMARCC2 SMC1A SMC1B SMC2 SMC3 SMC4 SMC5 SMC6 SMCHD1 SMCO4 SMG6 SMIM13 SMPD4 SMTN SMYD2 SMYD3 SMYD4 SNAP23 SND1 SNRNP25 SNRNP40 SNRPA SNRPB SNRPD1 SNRPD3 SNRPG SNTB1 SNTB2 SNX10 SNX16 SNX27 SNX29 SNX5 SNX7 SOCS4 SOCS6 SORL1 SP1 SP100 SP3 SP4 SPAG1 SPAG9 SPATA33 SPATS2 SPATS2L SPC24 SPC25 SPDL1 SPDYA SPECC1L SPEN SPHK1 SPICE1 SPIDR SPIN4 SPINDOC SPOPL SPOUT1 SPP1 SPPL2A SPPL2B SPTAN1 SPTBN1 SQOR SRD5A3 SREBF2 SREK1 SRGAP1 SRGAP2 SRGAP2B SRGAP3 SRPK1 SRR SRRT SRSF10 SRSF4 SS18L2 SSH2 SSRP1 ST14 ST3GAL4 ST6GAL1 ST6GALNAC3 ST7 ST8SIA4 STAG1 STAG3 STARD13 STARD9 STAT1 STAT6 STEAP3 STIL STIM1 STK24 STK26 STK32B STK39 STK4 STMN1 STOX1 STPG1 STRIP2 STRN STT3B STX2 STX7 SUCLA2 SUCO SUGP2 SUMO2 SUPT16H SUPT3H SUV39H2 SUZ12 SVIL SWT1 SYCE2 SYCP2 SYK SYNCRIP SYNDIG1 SYNE2 SYNE3 SYT1 SYT17 SZRD1 TACC3 TADA2A TAF12 TAF15 TAF1B TAF5 TAF5L TAF6L TAGLN2 TANC2 TAOK2 TBC1D1 TBC1D10B TBC1D22A TBC1D31 TBCD TBXAS1 TCEAL9 TCEANC2 TCF19 TCF20 TCFL5 TCOF1 TCP11L2 TCTN2 TDP1 TDP2 TEAD1 TECR TELO2 TENM4 TENT4A TESK2 TET2 TFDP1 TFDP2 TFR2 TFRC TG TGFBI TGFBR1 TGFBR2 TGS1 THAP10 THOC1 THOC3 THOP1 THRAP3 TIAM1 TICRR TIMELESS TIMM13 TIMM23 TIMM23B TIPE3 TK1 TLCD3B TLR1 TLR2 TLR5 TM6SF1 TMC6 TMC8 TMCO4 TMEM106C TMEM107 TMEM11 TMEM116 TMEM120A TMEM143 TMEM156 TMEM161B TMEM201 TMEM237 TMEM245 TMEM38B TMEM41B TMEM44 TMEM71 TMEM94 TMEM97 TMOD3 TMPO TMSB4X TMX4 TNFAIP8 TNFSF13B TNKS2 TNPO2 TNRC6B TNRC6C TOE1 TONSL TOP2A TOP3A TOP6BL TOPBP1 TOPORS TPD52 TPGS2 TPM4 TPR TPRKB TPX2 TRA2B TRAF2 TRAIP TRANK1 TRAPPC9 TREM2 TRIM13 TRIM24 TRIM26 TRIM28 TRIM33 TRIM37 TRIO TRIOBP TRIP13 TRIR TRMT1L TRMT44 TRMT61B TRMU TRNAU1AP TRPC3 TRPM2 TRPM7 TRRAP TSC2 TSEN54 TSPAN14 TSPAN5 TSPAN7 TTC13 TTC14 TTC28 TTC39C TTF2 TTI1 TTK TTL TTLL12 TTLL5 TUBA1B TUBA1C TUBB TUBB4B TUBB6 TUBG1 TUBGCP3 TUBGCP5 TXLNA TXLNG TXNDC16 TXNIP TYK2 TYMS TYROBP U2AF2 UBA2 UBA6 UBALD2 UBAP2 UBASH3B UBE2D2 UBE2E2 UBE2H UBE2S UBE2T UBIAD1 UBL3 UBR7 UBTD2 UBXN11 UBXN2A UCK1 UFD1 UGGT2 UHRF1 UHRF2 ULK4 UMPS UNC119B UNG UPF2 UPF3A UQCC1 UQCC2 USP1 USP12 USP13 USP18 USP3 USP31 USP37 USP40 USP48 USP49 UTRN VAPB VASH1 VAV2 VAV3 VDAC3 VDR VIM VKORC1L1 VPS13A VPS13C VPS45 VPS8 VRK1 VSIG10 VSIG4 VSIR WASHC4 WBP4 WDCP WDFY2 WDFY3 WDHD1 WDR26 WDR31 WDR5 WDR53 WDR6 WDR62 WDR76 WDR90 WEE1 WLS WNT2B WRN WWC2 WWOX XKR9 XPO1 XPO4 XRCC2 XRCC3 XRCC4 XRCC5 XRN1 XYLB XYLT1 YAF2 YBX1 YPEL1 YPEL2 YWHAQ YY1 ZBED8 ZBTB20 ZBTB4 ZC3H14 ZC3H3 ZC3H4 ZC3H7A ZC3HC1 ZC4H2 ZCCHC14 ZDHHC12 ZDHHC13 ZDHHC14 ZDHHC17 ZDHHC20 ZDHHC6 ZDHHC8 ZEB2 ZFP1 ZFP30 ZFYVE21 ZGRF1 ZKSCAN5 ZMAT3 ZMYM1 ZMYM2 ZMYM4 ZNF100 ZNF101 ZNF107 ZNF141 ZNF16 ZNF184 ZNF214 ZNF215 ZNF226 ZNF236 ZNF257 ZNF26 ZNF280B ZNF282 ZNF317 ZNF318 ZNF324 ZNF341 ZNF347 ZNF367 ZNF414 ZNF43 ZNF441 ZNF492 ZNF519 ZNF530 ZNF569 ZNF584 ZNF592 ZNF611 ZNF624 ZNF654 ZNF66 ZNF680 ZNF681 ZNF682 ZNF684 ZNF704 ZNF714 ZNF718 ZNF724 ZNF726 ZNF730 ZNF736 ZNF749 ZNF763 ZNF789 ZNF804A ZNF823 ZNF83 ZNF845 ZNF846 ZNF85 ZNF850 ZNF90 ZNF93 ZNG1E ZNRF3 ZRANB3 ZSWIM9 ZWILCH

Column: 41467_2023_37437_MOESM11_ESM.xlsx-Microglia_0_8-Unnamed_0
Caption: compared to all other cell states in the same cell type (Supplementary Datasets 7, **8**)  Supplementary Dataset 8
Genes (1160): AADAT ABCA2 ABCA8 ABCC2 ABCC4 ABHD3 ABTB2 ACADSB ACBD6 ACER2 ACTR3C ACVR1C ADAM12 ADAM22 ADAM28 ADAMTS18 ADAMTSL3 ADAR ADARB2 ADCY10 ADCY5 ADD3 ADGRG1 ADGRL3 ADGRV1 ADI1 ADIPOR2 ADPRHL1 ADPRS ADSS2 AGAP1 AGO2 AHCTF1 AHSA1 AIDA AIF1L AK3 AK5 AKAP11 AKAP13 AKAP6 ALAS1 ALCAM ALDH3A2 AMD1 AMER2 ANAPC10 ANAPC11 ANAPC16 ANK3 ANKAR ANKIB1 ANKMY2 ANKRD12 ANKRD18A ANKRD42 ANKRD44 ANKRD7 ANKS1B ANLN ANO4 AOAH AOPEP AP4B1 APBB1IP APBB2 APOLD1 APP ARAP1 ARAP2 ARFGEF3 ARHGAP12 ARHGAP21 ARHGAP22 ARHGAP23 ARHGAP25 ARHGAP26 ARHGAP35 ARHGAP5 ARPP21 ASAP2 ASB6 ASNS ASPA ATF3 ATG2B ATL1 ATOSA ATP10B ATP2C1 ATP6V1C1 ATP8A1 ATP8B4 ATP9A ATPSCKMT AZI2 AZIN1 B3GAT1 BACE2 BACH2 BAG3 BANP BAZ2A BBS2 BBS9 BBX BCAR1 BCAS1 BHLHE41 BLNK BLTP1 BMP2K BOK BRWD3 BTG3 C10orf90 C11orf96 C12orf43 C14orf132 C17orf67 C1orf52 C21orf91 C2orf69 C2orf72 C9orf153 CA2 CACNA2D1 CACNG7 CACYBP CADM2 CALD1 CALN1 CAMK1D CAPZB CARNS1 CARS1 CASKIN2 CASP1 CASP7 CBR1 CCDC117 CCDC138 CCDC59 CCDC81 CCDC88A CCDC90B CCHCR1 CCNT2 CCP110 CCT3 CCT4 CCT5 CD22 CD82 CD83 CDC25B CDC42BPA CDH13 CDH19 CDH2 CDH20 CDK17 CDK18 CDK19 CDKL1 CDKN1B CDKN1C CDKN2C CENPQ CEP97 CERCAM CERS6 CFAP161 CFAP251 CFAP70 CFL2 CGAS CHD5 CHMP5 CHMP6 CHODL CHORDC1 CHRNA5 CHST11 CHST3 CILK1 CKS2 CLASP2 CLCN4 CLDN12 CLDND1 CLEC7A CLIC2 CLIP2 CLIP4 CLK1 CLMN CLNS1A CMKLR1 CMTM4 CNDP1 CNKSR3 CNN3 CNOT2 CNOT4 CNOT6L CNTN2 CNTNAP4 COBL COL16A1 COL4A5 COL7A1 COL9A2 COLGALT2 COPA CORO2B COX19 CPEB1 CPEB2 CPOX CPXM2 CRB1 CRLF3 CRTAC1 CRTC3 CRYAB CRYZ CSF1 CSF1R CSF2RA CSF3R CSGALNACT1 CSMD2 CTNNA2 CTNNA3 CTNND2 CTSB CTTN CWF19L2 CXXC4 CYFIP1 CYP2J2 CYP2U1 CYP39A1 CYP7B1 DAAM2 DAPK2 DAZAP1 DCAF6 DCDC1 DDIT3 DDX3Y DEDD2 DENND2A DENND3 DGKI DHX34 DICER1 DIP2C DIPK1C DIXDC1 DLC1 DLG1 DLG2 DLL1 DMD DNAH12 DNAH3 DNAI4 DNAJA1 DNAJA4 DNAJB1 DNAJB2 DNAJB6 DNAJC1 DNAJC24 DNAJC6 DNER DNM3 DNTTIP2 DOCK1 DOCK10 DOCK4 DOCK9 DOHH DPF3 DPH3 DPP6 DPY19L1 DPYSL2 DPYSL5 DSCAML1 DSEL DST DUSP10 DYNC1LI2 DYNLT2 EBF4 ECE1 ECHS1 EDIL3 EEIG1 EFCAB7 EFHD1 EFR3B EIF1AD EIF2AK2 EIF2S2 EIF2S3B EIF4E3 EIF5 ELAPOR1 ELAPOR2 ELAVL3 ELAVL4 ELOVL5 ELOVL7 ELP2 ELP4 ENAH ENDOD1 ENGASE ENOX1 ENPP2 ENTPD1 EPB41L2 ERBB3 ERBB4 ERBIN ERMN ETV6 EVI2A EWSR1 EXOC5 EXOC6B EXOC8 EYA4 FA2H FAM107B FAM124A FAM135B FAM13C FAM171A1 FAM181B FAM222A FAN1 FANCL FAT1 FAT4 FAXDC2 FBRSL1 FBXL14 FBXL7 FBXO32 FBXO5 FCGR2A FEM1C FEZ1 FGD2 FGF1 FGFR1 FGFR1OP2 FGFR2 FIGN FKBP4 FKBP5 FLNA FOLH1 FOSL2 FOXN3 FRMD4A FRMD5 FRYL FSTL3 FUT9 FXR1 FYB1 FYN GABPA GABPB1 GALK2 GALNT13 GALNT15 GALNT2 GAMT GATM GBP3 GCNA GFPT2 GIPC2 GKAP1 GLRX3 GLS GNA15 GNAI1 GNAO1 GNG2 GOLGA7 GPBP1 GPC5 GPHRB GPM6B GPN1 GPR180 GPR37 GPRASP3 GPRC5B GPT2 GRB10 GRB2 GREB1L GREM1 GRIA4 GRID1 GRIK4 GRK4 GRM3 GTF2A2 GTF3C3 GUCA1B GYS1 HAPLN2 HBS1L HDAC11 HEATR5B HECW2 HEMK1 HEPACAM HERC4 HERC6 HHIP HIBCH HIKESHI HINT3 HIP1 HIP1R HIPK1 HIVEP3 HLA-DPB1 HMGB1 HMOX1 HNRNPA2B1 HNRNPU HPRT1 HS3ST5 HSD11B1 HSD17B6 HSP90AA1 HSP90AB1 HSPA12A HSPA1B HSPA4 HSPA4L HSPA6 HSPA8 HSPA9 HSPB1 HSPD1 HSPE1-MOB4 HSPG2 HSPH1 HTATIP2 HUNK HUS1 HYDIN IARS1 IER5 IFI27L2 IFI6 IFT88 IGFL4 IGSF11 IGSF21 IKZF5 IL17D IL17RB IL18 IL1RAPL1 INF2 ING1 INPP1 INPP5A INPP5D IQCK IRAK1 IRF2BP1 IRF2BP2 ISCA1 ISG15 ITGA2 ITGA3 ITGB3BP ITGB8 ITPRID2 IVNS1ABP JAKMIP2 JAKMIP3 JAM3 JCAD JMJD6 KANK1 KANSL1L KATNAL2 KBTBD12 KCNE1 KCNH8 KCNIP1 KCNIP3 KCNJ10 KCNJ2 KCNK1 KCNK13 KCNQ3 KCTD3 KCTD8 KDM5A KHDRBS1 KHDRBS3 KIAA0586 KIAA1755 KIF13A KIF1B KIF5C KIF6 KIFC2 KIRREL3 KIZ KLHL21 KLHL25 KLHL3 KLHL32 KLHL4 KLHL5 KLHL6 KLRD1 KTN1 LAMP2 LAMTOR3 LAPTM5 LARP4 LARP6 LCP1 LDLRAD3 LDLRAD4 LDLRAP1 LIFR LIMCH1 LIMD1 LMNA LMTK1 LPAR6 LRIF1 LRIG1 LRP1B LRP2 LRP2BP LRP4 LRPPRC LRRC1 LRRC63 LRRC7 LRRK1 LRRTM3 LSAMP LSS LURAP1L LY6E MACIR MAFF MAG MAGI2 MAIP1 MAL MAML3 MAMLD1 MAN2A1 MAP2K1 MAP2K5 MAP3K3 MAP4K3 MAP4K5 MAP7 MAPK1IP1L MAPK6 MAPT MARK3 MAT2A MATN2 MATR3 MBNL2 MBOAT2 MBOAT7 MCU MDGA2 ME1 MECP2 MED9 MEF2A MEGF10 MEIS2 METTL21A MFAP3L MFSD1 MGAT3 MGAT4A MIB1 MICAL3 MID1IP1 MITD1 MKNK2 MLKL MLLT3 MOB4 MOBP MOCS2 MOG MOK MORC4 MORF4L2 MOSPD2 MOXD1 MPDZ MPHOSPH8 MPZL1 MRPL18 MRPS6 MS4A6A MSN MST1 MT-CO1 MTA2 MTF1 MTHFD1L MTHFD2L MTMR2 MTMR7 MVB12B MX1 MX2 MXI1 MYLK3 MYO1D MYO6 MYRF NAA16 NABP2 NAIP NALCN NCAM1 NCAM2 NCKAP5 NCOA3 NCOA7 NCSTN NDFIP2 NDRG1 NDRG2 NDUFB4 NECAB1 NECTIN1 NEDD4L NEO1 NFASC NFAT5 NFIB NFIX NFKB1 NFKBIZ NKAIN1 NKAIN2 NKRF NKX6-2 NLGN1 NOP56 NOP58 NOS1 NOVA1 NPAS3 NPTX2 NR2F6 NR3C1 NRXN3 NTM NUDC NUDT9 NUMB NXPE3 OFD1 OGT OLIG1 OPA1 OPALIN OSBP2 OTUD7A OTUD7B OTULIN OTULINL OXR1 P2RX7 P3H2 P4HA1 P4HA2 PAIP2B PAK5 PALD1 PALM2AKAP2 PAPOLA PARD3 PARD6A PARP12 PCDH10 PCDH17 PCDH9 PCGF5 PCNX2 PCSK6 PCYT1B PDE1C PDE4B PDE4DIP PDE8A PDS5B PDZD2 PEA15 PELI1 PEX5L PGAP1 PHACTR3 PHC2 PHF21B PHF8 PHLDB1 PHLPP1 PHTF1 PHYHIPL PI4K2B PIEZO2 PIGT PIK3R1 PIP4K2A PKD1 PKDCC PKN3 PKP4 PLA2G4A PLA2G4C PLAAT3 PLAUR PLCB2 PLCL2 PLD5 PLD6 PLEK PLEKHB1 PLEKHG3 PLEKHH2 PLOD3 PLPPR1 PLRG1 PMP2 PMP22 PMVK PNLDC1 POLB POLE4 POLR2F POLR2K POU3F3 PPARG PPFIA2 PPID PPIL6 PPM1H PPM1K PPME1 PPP1CC PPP1R15A PPP1R15B PPP1R16B PPP1R9A PPP2R1B PPP2R2B PPP2R2C PRDX1 PREX1 PRIMA1 PRKACB PRKD1 PRKD2 PRMT3 PRNP PROX1 PRPF31 PRR5L PRUNE2 PSAT1 PTBP2 PTGES3 PTOV1 PTPN13 PTPRC PTPRD PTPRK PTPRS PURB PURG PXK QDPR RAB11FIP4 RAB30 RAB39A RAB39B RAB3IP RAB40B RAD9B RAI14 RALGAPA1 RALGDS RANBP3 RANGAP1 RAP1GAP2 RAPGEF3 RAPGEF5 RASGRF1 RASSF8 RB1 RBM28 RCAN2 RCSD1 RELN RETREG1 RFC4 RFESD RFFL RFTN2 RGCC RGN RGS17 RHBDD1 RHBDF2 RHOBTB3 RHOU RIF1 RIMOC1 RIN3 RIPK2 RLIG1 RMND5A RNF144A RNF150 RNF220 RNF6 ROBO1 ROR1 RPS6KA2 RRAGB RSBN1L RTN4 RUNX1 RUNX3 RUVBL2 RYBP SAMD9 SAMTOR SASH1 SCARB2 SCD5 SCRIB SELENOW SEM1 SEMA3C SEMA4B SEMA5A SEMA6A SEPTIN4 SEPTIN7 SEPTIN8 SERINC5 SERPINB9 SERPINH1 SESN3 SESTD1 SETMAR SF3B1 SFR1 SFRP1 SGCD SGIP1 SH3BP5 SH3D19 SH3GL3 SH3RF3 SH3TC1 SH3TC2 SHANK3 SHC4 SHMT2 SHROOM1 SHROOM4 SIAH2 SIGLEC1 SIK3 SIRT2 SIRT6 SKIC8 SLA SLA2 SLAIN1 SLBP SLC12A2 SLC13A3 SLC22A15 SLC24A2 SLC25A27 SLC26A6 SLC27A4 SLC2A5 SLC31A2 SLC38A1 SLC38A6 SLC3A2 SLC44A1 SLC45A3 SLC48A1 SLC4A2 SLC5A11 SLC6A15 SLC6A8 SLC7A11 SLC7A14 SLCO1A2 SLCO2B1 SLCO3A1 SLU7 SMAD1 SMC5 SMIM29 SMOC1 SNAP23 SNCA SNRPF SNX29 SNX3 SNX33 SOBP SOD1 SORBS1 SOS1 SOX10 SOX2 SPART SPATA6L SPATS2L SPECC1 SPHK2 SPOCK1 SPOCK3 SPR SPTBN1 SPTLC2 SQOR SQSTM1 SRCIN1 SRGAP2 SRGAP2B SRGAP3 SRP19 SRPK2 SS18L2 SSH2 SSRP1 ST13 ST18 ST6GAL1 STAG1 STAMBP STIP1 STK39 STOML2 STXBP4 STXBP6 SUCLG1 SUGT1 SULT1C2 SUN2 SUPT7L SUSD6 SVEP1 SVIP SYK SYNJ2 SYT9 SYTL2 TACC1 TAFA4 TAFA5 TANK TAOK3 TARS1 TARS3 TBC1D12 TBC1D16 TBC1D22A TBC1D9 TBCE TBXAS1 TCEA2 TCEAL4 TCEAL9 TCEANC TCP1 TCP11L2 TCTN1 TDRD6 TECR TENT4B TENT5A TF TGFA THAP3 THAP9 THBS4 TIMM8A TJP1 TLE4 TLL2 TLN2 TMCC2 TMED5 TMEFF2 TMEM131 TMEM132C TMEM144 TMEM151A TMEM185A TMEM230 TMEM235 TMEM243 TMEM38B TMEM64 TMEM79 TMF1 TMTC2 TMTC3 TNFRSF1B TNKS TNRC6C TNS1 TNS2 TNXB TOB1 TOP3B TPD52L1 TPD52L2 TPPP TRA2B TRAF2 TRAF3 TRAF6 TRAM2 TRERF1 TRIM2 TRIM26 TRIM9 TRIP11 TRMT11 TRMT112 TRPC5 TRUB1 TSEN15 TSGA10 TSHZ1 TSNARE1 TSPAN5 TSPYL2 TSPYL4 TTBK1 TTC7A TTLL7 TUBE1 TYRO3 U2SURP UBB UBC UBE2B UBE2D2 UBE2D3 UBE2L6 UBE4A UBR2 UGT8 UNC5C USP18 USP20 USP47 USP53 USP54 USPL1 UTP23 UTY VEGFA VOPP1 VPS50 VPS72 VSIR VWA1 VWA5A WARS1 WDPCP WDR19 WDR6 WHRN XPO1 YTHDC1 ZBED8 ZBTB1 ZBTB11 ZC3H12A ZC3HAV1 ZCCHC2 ZCCHC24 ZDHHC11 ZDHHC11B ZDHHC15 ZDHHC20 ZDHHC9 ZFAND2A ZFAND5 ZFHX3 ZFHX4 ZFP2 ZHX2 ZIC1 ZMAT3 ZNF135 ZNF24 ZNF281 ZNF345 ZNF365 ZNF382 ZNF397 ZNF415 ZNF462 ZNF471 ZNF473 ZNF483 ZNF514 ZNF521 ZNF536 ZNF610 ZNF638 ZNF680 ZNF704 ZNF706 ZNF708 ZNF710 ZNF771 ZNF83 ZNF98 ZSCAN31
